Paper: PMC9457086
Source: Rummagene, which extracts columns of genes from supplementary tables. Genes are given as human symbols even where the study used another organism, and not in the table's order.

Column: Table_3.xlsx-Sheet1-Gene_name
Caption: Click here for additional data file
Genes (267): ABCA9, ABCF1, ACTA1, ACTG1, ALDOA, ALYREF, ANKRD12, ANXA2, ARG1, ARPC2, ATP5F1A, ATP8B3, AZGP1, BBS12, BCLAF1, C1QBP, C3, CALML5, CAMSAP2, CAMTA1, CAPZA1, CAPZA2, CASP14, CAT, CAV1, CAV2, CAVIN1, CAVIN2, CAVIN3, CCDC88C, CCN1, CDSN, CHTOP, CKAP4, CLEC6A, COL1A1, COPRS, CS, CSRP1, CSTA, CTR9, CYLC1, DCD, DDX1, DDX17, DDX3Y, DDX5, DENND2A, DHX15, DNHD1, DNM1L, DRC11, DSC1, DSC2, DSG1, DSP, ECM1, ECT2, EEF1A1, EEF2, EGR2, EHD1, EIF2S1, EIF4A3, EIF4B, ELF4, EPRS1, ERH, EVC2, EWSR1, FABP5, FLNA, FN1, FNIP2, FUS, FXR1, GAPDH, GCC2, GLI1, GLS, GOLGA3, GOLM1, H2AC14, H2BC13, H4C1, HBA1, HBG2, HNRNPC, HNRNPH1, HNRNPK, HNRNPM, HNRNPU, HSPA1L, HSPA5, HSPA6, HSPA8, HSPA9, HSPB1, IFI16, IGF2BP3, ILF2, IQGAP1, JAK1, JUP, KHDRBS1, KIAA0825, KLHL26, KPRP, LMNA, LRRC15, LRRC59, MACF1, MAP1B, MAP4, MMP8, MROH8, MVP, MYH10, MYH7, MYH9, MYL12A, MYL6, MYO1B, MYO1C, MYO1D, NAA16, NCCRP1, NEB, NEURL4, NINL, NPHP1, NRAP, NUCLEOLIN, NVL, OGT, OTUD4, PABPC1, PAF1, PAFAH2, PARP1, PAXBP1, PCDH9, PFKFB3, PGAM5, PHACTR1, PHKB, PKP1, PLK2, POLQ, PPM1A, PPP1CC, PRDX1, PRMT1, PRMT5, PRPF31, PSMA6, PSMC1, PSMD2, PSMD4, PTMA, RB1CC1, RBM10, RBM17, RBM33, RENBP, RHOT1, RIC8A, RNF103, ROCK2, RP1L1, RPL11, RPL15, RPL22, RPL23A, RPL26L1, RPL27A, RPL28, RPL3, RPL4, RPL7, RPL8, RPS10, RPS11, RPS13, RPS14, RPS18, RPS19, RPS2, RPS20, RPS3, RPS3A, RPS4X, RPS6, RPS7, RPS8, RPS9, RRBP1, RTCB, RTRAF, S100A8, S100A9, SART1, SBSN, SDHA, SEMG1, SEMG2, SEPTIN9, SERBP1, SERPINB3, SERPINE1, SETX, SF3A3, SF3B1, SF3B2, SF3B3, SGO2, SH3RF2, SHMT1, SLC25A11, SLC25A3, SLC25A6, SLC2A14, SLC34A2, SNRPA, SNRPA1, SPINDOC, SPTAN1, SPTBN1, ST6GALNAC1, STK38, STOM, SWAP70, SYNCRIP, TGM1, TGM3, TGM4, THRAP3, TMOD3, TPM3, TPM4, TRIM21, TSNAX, TUBA1C, TUBB, TUFM, TXN, UBA52, UPRT, UTP20, UTP23, VCP, VIM, VPS37D, VPS52, VWF, WDR77, WDR86, WLS, WTAP, YBX1, YBX3, YLPM1, YWHAE, YWHAQ, YWHAZ, ZNF329, ZNF675
